Paper: PMC7039068
Source: Rummagene, which extracts columns of genes from supplementary tables. Genes are given as human symbols even where the study used another organism, and not in the table's order.

Column: dddt-14-697.nxml--Gene_Name
Caption: After the CTPG prediction, 30 key potential compounds and **2**  Information of 28 Core Potential Targets in SZC Treatment of AMPGRNOTCH1ESR2PPARGCYP1A1CYR61PTGS2ROCK1NOS3CYP17A1MTORNTRK1COMTGSTM1MMP9SNAI1ESR1CCND1MMP3MMP2MMP7MMP1BIRC5RB1PAK4IL18RAPNGFRTLR4
Genes (28): BIRC5, MMP3, NOS3, NGFR, SNAI1, MMP7, MTOR, GSTM1, CYP1A1, RB1, ESR1, MMP2, PGR, TLR4, PTGS2, PAK4, ESR2, CCND1, MMP1, PPARG, NTRK1, IL18RAP, MMP9, COMT, CYP17A1, CCN1, NOTCH1, ROCK1
